Paper: PMC12502709
Source: Rummagene, which extracts columns of genes from supplementary tables. Genes are given as human symbols even where the study used another organism, and not in the table's order.

Column: spectrum.00344-25.nxml-TABLE_1-Sample_no
Genes (14): KRT15, KRT19, KRT16, KRT14, KRT17, KRT7, KRT5, KRT9, KRT20, KRT1, KRT4, KRT10, KRT18, KRT3
